Source: Rummagene, which extracts columns of genes from supplementary tables. Genes are given as human symbols even where the study used another organism, and not in the table's order.

Genes (11): CDK2, BDH1, FFAR3, TJP1, CDK6, IL6, CDK4, BCL2, ACAT1, BAX, GAPDH
Column: fnut-09-842634.nxml--Gene
Caption: to verify the presence of a single product. The primers used are listed in **Table 1**  Primers for real-time PCR analysesGAPDHIL-6IL-1βTNF-αZO-1Claudin-1OccludinMCT1MCT4ACAT1BDH1Caspase 3Caspase 9Bcl-2BAXCyclin D1Cyclin D3CDK2CDK4CDK6GPR41

Paper: PMC9121101
